Paper: PMC11447244
Gene lists read by software from the paper's tables and supplementary files (Rummagene). Names were converted to human gene symbols, whatever the organism studied; row order is not kept.

Column: 41698_2024_714_MOESM5_ESM.xlsx-Sheet1-Supplementary_Data_4_Multivariate_Cox_Regression_analysis_of_UAB36-1_gene_signatures_in_the_METABRIC_cohort; 41698_2024_714_MOESM6_ESM.xlsx-Sheet1-Supplementary_Data_5_Multivariate_Cox_Regression_analysis_of_UAB36-1_gene_signatures_in_the_GSE9195_cohort
Genes (36): ABCC3, ADAM9, ANXA2, ARHGAP29, ASPH, BCAR1, BCL9L, CAPN2, CCN1, CTNNA1, CTTN, DCBLD2, EPHA2, GIPC1, GNG12, GPRC5A, ITGB5, KRT8, LMNA, MET, MYOF, NHSL3, NIBAN2, NQO1, PLK2, PPIC, PRSS23, S100A10, SDC4, SH3D19, SPATS2L, TJP1, TM4SF1, TNFRSF12A, TUFT1, YAP1
